Paper: PMC3581496
Gene lists read by software from the paper's tables and supplementary files (Rummagene). Names were converted to human gene symbols, whatever the organism studied; row order is not kept.

Column: pone.0057843.pdf-1-Unnamed_1
Genes (17): GRM6 GPR156 GRM3 GPRC5C TAS1R1 GPR179 GRM8 GRM5 GPRC5A GRM4 GRM2 GPRC5B TAS1R2 GPR158 GPRC5D GPRC6A TAS1R3
